Gene lists read by software from the paper's tables and supplementary files (Rummagene). Names were converted to human gene symbols, whatever the organism studied; row order is not kept.

Genes (6): AGPAT2, APOA5, G6PC1, GK, LPL, SLC26A3
Column: PEDM-31-55735.nxml-Table_I-Gene_affected

Paper: PMC12051102
